Gene lists read by software from the paper's tables and supplementary files (Rummagene). Names were converted to human gene symbols, whatever the organism studied; row order is not kept.

Genes (6): CDKN2A, GAPDH, MMP3, TIMP1, TIMP3, TP53
Column: bsr-37-bsr20170718.nxml--Gene
Caption: a cDNA synthesis assay using a reverse transcription kit (Roche, Switzerland). Then, the primers (**Table 1**)  Primers of target genesGAPDHAggrecanCollagen IIADAMTs-4MMP-3TIMP-1TIMP-3P16P53P21

Paper: PMC5635211
